Paper: PMC7287249
Gene lists read by software from the paper's tables and supplementary files (Rummagene). Names were converted to human gene symbols, whatever the organism studied; row order is not kept.

Column: main.nxml--Gene_name
Caption: DEG increased (FDR <0.05) which are known to be regulated by E2F1 and TGFB1 (**Table 5**)  Regulator effects: genes significantly changed by two key upstream regulators E2F1 and TGFB1CCND1CDKN2ACHGAE2F1E2F4FOXO1NTRK1ONECUT2OXTPAX2TGFB1TP53RARAWNT1WNT4
Genes (15): PAX2, RARA, TGFB1, E2F4, E2F1, NTRK1, CDKN2A, TP53, ONECUT2, WNT4, CCND1, FOXO1, WNT1, CHGA, OXT
